Paper: PMC4605313
Gene lists read by software from the paper's tables and supplementary files (Rummagene). Names were converted to human gene symbols, whatever the organism studied; row order is not kept.

Column: supp_gkv863_nar-01077-z-2015-File014.xlsx-Sheet1-Unnamed_1
Caption: SUPPLEMENTARY DATA
Genes (39): ADAT3, AP4S1, ATRX, CES1, CFAP298, CFP, CLEC12A, CLEC5A, CPAMD8, CTSK, F13A1, FKRP, FLT3, GLIPR1, GPBAR1, GPR34, GRN, GUSB, IL27, IL31RA, KCNE2, KDM3B, LILRB2, ME2, MPLKIP, MS4A6A, NDUFAF1, NUSAP1, PLD3, POMK, PRL, RACGAP1, REEP2, RNASE6, SERPINB2, SOD1, SYNJ1, TDRD7, USP8

Column: supp_gkv863_Galhardo_et_al_SUPPLEMENTARY_FILE_2.xlsx-111TFs_manually_curated-Table_3_Curated_TF_list_PMID_23603899
Caption: SUPPLEMENTARY DATA
Genes (111): ARID3A, ATF1, ATF2, ATF3, BACH1, BATF, BCL11A, BHLHE40, CEBPB, CEBPD, CEBPZ, CREB1, CTCF, CTCFL, CUX1, E2F1, E2F4, E2F6, EBF1, EGR1, ELF1, ELK1, ELK4, ESR1, ESRRA, ETS1, FOS, FOSL1, FOSL2, FOXA1, FOXA2, FOXM1, FOXP2, GABPA, GATA1, GATA2, GATA3, HEY1, HNF4A, HNF4G, HSF1, IKZF1, IRF1, IRF3, IRF4, JUN, JUND, MAFF, MAFK, MAX, MAZ, MBD4, MEF2A, MEF2C, MXI1, MYBL2, MYC, MYOD1, MYOG, NANOG, NFATC1, NFE2, NFIC, NFYA, NFYB, NR2C2, NR2F2, NR3C1, NRF1, PAX5, PBX3, POU2F2, POU5F1, PRDM1, RELA, REST, RFX5, RUNX3, RXRA, SIX5, SP1, SP2, SP4, SPI1, SREBF1, SREBF2, SRF, STAT1, STAT2, STAT3, STAT5A, TAL1, TBP, TCF12, TCF3, TCF7L2, TEAD4, TFAP2A, TFAP2C, THAP1, USF1, USF2, YY1, ZBTB33, ZBTB7A, ZEB1, ZNF143, ZNF217, ZNF263, ZNF274, ZNF384
